Gene lists read by software from the paper's tables and supplementary files (Rummagene). Names were converted to human gene symbols, whatever the organism studied; row order is not kept.

Genes (6): NRAS, HRAS, TP53, PTEN, BRAF, KRAS
Column: pone.0075489.nxml--Unnamed_0
Caption: model. The origin and specific features of the cell lines used are summarized in **Table 1**  Origin and mutational status of thyroid-derived cell linesOriginBRAFNRASHRASKRASPI3KCAPTENTP53RET/PTC1RET/PTC3PAX8/PPARg

Paper: PMC3772092
